Gene lists read by software from the paper's tables and supplementary files (Rummagene). Names were converted to human gene symbols, whatever the organism studied; row order is not kept.

Genes (9): AURKB BIRC5 CCNA2 CCNB1 CCNB2 CDK1 CHEK1 FEN1 KIF11
Column: ijms-26-02578.nxml-Table_1-Target

Paper: PMC11942389
